Gene lists read by software from the paper's tables and supplementary files (Rummagene). Names were converted to human gene symbols, whatever the organism studied; row order is not kept.

Genes (22): ACCS, ADGB, AGAP2, AMZ1, C2CD4A, CAND2, DCBLD2, DNAH17, FHDC1, FREM2, FUBP3, GAGE12E, GNAS, HSPA1L, KCNG2, MSI2, NBPF15, NKX2-4, PNPLA2, SLC33A2, SLC45A3, SPIDR
Column: 2691385.f1.xlsx-Sheet1-Gene
Caption: The supplementary material includes the additional thirty gene variants that were identified on exome sequencing

Paper: PMC4992514
